Paper: PMC12523111 (part 1 of 3)
Gene lists read by software from the paper's tables and supplementary files (Rummagene). Names were converted to human gene symbols, whatever the organism studied; row order is not kept.

Column: 13567_2025_1629_MOESM1_ESM.xlsx-Feuil1-Additional_file_1_Primers_for_qPCR
Genes (42): ADAR, ANAPC10, ATR, BMI1, CAPN5, CERCAM, CMPK2, COIL, CXCL10, DDX60, DHX58, DPP9, DTX3L, EIF2AK2, HERC6, HMGB1, IFI44L, IFIH1, IFIT2, IFIT5, LGALS3BP, LIG1, NFYC, OAS2, OASL, PACS1, PAIP1, PARP14, PARP9, PDCD4, RASGEF1A, RIGI, RRAD, RSAD2, SAMD9, SLC30A1, SMARCA2, STX17, TRIM21, TRIM25, VPS29, ZNF512

Column: 13567_2025_1629_MOESM3_ESM.xlsx-Sheet1-name
Genes (1015): AATF, ABCA13, ABCC6, ABHD12B, ABHD16B, ACCSL, ACE, ACKR4, ACSL5, ACTA2, ACTG2, ACTRT3, ACVRL1, ADAM28, ADAM8, ADAMTS10, ADAMTS13, ADAR, ADGRA1, ADGRA2, ADGRF3, ADGRF4, ADGRG5, ADORA1, ADRA1D, AFMID, AGMAT, AIPL1, AKAP5, AKAP6, AKT3, ALDH3A1, ALDH8A1, AMZ1, ANGPT1, ANKLE1, ANKRD34A, ANKRD35, ANKRD53, ANKRD6, ANKRD61, ANKRD63, ANKRD66, ANO4, AP4S1, APBB1, APCDD1, APOF, APOH, APOLD1, AQP2, AQP3, AQP9, ARAP3, ARC, ARG1, ARHGAP33, ARHGEF19, ARHGEF25, ARHGEF37, ARMCX3, ARMH1, ARRDC4, ART3, ASAP3, ASB9, ASIC1, ASIC4, ASPA, ATAD5, ATG4D, ATOSB, ATP10B, ATP2B2, ATP6V0A2, ATP8B3, AZIN2, B3GALT1, B3GALT4, BACH2, BAIAP3, BATF2, BCLAF1, BLM, BMERB1, BMF, BMP15, BMPR1B, BMS1, BORCS6, BRCA1, BRCA2, BRI3BP, BRIP1, BRSK2, BSN, BSND, BST2, C11orf97, C16orf54, C17orf113, C17orf78, C19orf67, C19orf81, C1QTNF4, C1QTNF7, C1orf210, C2orf72, C3, C6orf118, C7orf57, CA5B, CA7, CABP7, CACNA1G, CACNG2, CAD, CAMK2N1, CAPN10, CAPN13, CAPN5, CARMIL2, CASP1, CASTOR1, CAVIN2, CBX7, CCDC158, CCDC33, CCDC69, CCDC71L, CCL17, CCL2, CCL20, CCL22, CCM2L, CCN1, CCN2, CCN6, CCND1, CCNE2, CD14, CD207, CD27, CD274, CD37, CD40, CD86, CDC23, CDC42EP1, CDC42EP2, CDC42EP4, CDC45, CDC6, CDCA7, CDK15, CDK18, CDK19, CDKN2D, CEBPB, CENPK, CEP170B, CFAP157, CFAP54, CFAP65, CFAP95, CH25H, CHAC1, CHAF1A, CHAF1B, CHD5, CHI3L2, CHL1, CHRM4, CHST11, CIBAR2, CIDEA, CILP, CIMAP1B, CIMIP2B, CIMIP4, CITED4, CLCN2, CLMB, CMPK2, CMTM8, CMTR1, CNKSR1, COL16A1, COL8A2, CREB3L1, CRH, CROCC2, CSDC2, CTF1, CTNNBIP1, CXCL10, CXCL14, CXCL2, CXCL8, CYGB, CYP11A1, CYP1A1, CYP26B1, DAAM2, DBP, DCDC1, DDAH2, DDIAS, DDIT3, DDIT4, DDX11, DDX18, DDX39B, DDX60, DES, DGCR8, DHCR24, DHX58, DHX9, DIPK1B, DIRAS3, DIS3, DIS3L, DKC1, DLG4, DLGAP3, DLL1, DLX3, DMTN, DNA2, DNAAF6, DNAH7, DNAJA1, DNAJC13, DOCK11, DOK2, DOLK, DOLPP1, DOP1B, DPP4, DRAM1, DRAXIN, DRC9, DRP2, DSCAM, DSG3, DTHD1, DTL, DTNA, DTX1, DTX3L, DUSP15, DUSP2, DUSP4, DUSP9, DYNLRB2, EDN1, EEIG1, EGFL7, EGR3, EI24, EIF2AK2, EIF3B, ELAC2, ELAVL2, ELN, ELOVL2, EMC4, EMILIN2, EML2, EML6, EMP1, ENO2, ENPP1, ENTPD8, ENTREP1, EPHB3, EPS8L1, EPSTI1, ERAP2, ERCC6L, ERFE, ERICH6, ERN2, ESRRA, ETV4, ETV5, ETV7, EXO1, EXOSC5, EXTL1, EXTL2, F5, FA2H, FAM110D, FAM111B, FAM114A1, FAM131C, FAM13B, FAM13C, FAM151B, FAM167A, FAM219A, FAM89A, FANCM, FAP, FAR2, FBLIM1, FBXO17, FBXO24, FBXO36, FBXO39, FBXO41, FBXO44, FCF1, FCMR, FGD1, FGF9, FGFBP1, FGFBP3, FGFRL1, FGL2, FIGNL1, FIGNL2, FILIP1L, FLACC1, FLRT3, FLYWCH2, FMO1, FN3K, FOXO4, FOXS1, FRAT2, FRK, FRMD5, FSCN2, FTL, FUS, FUT2, FXYD6, FZD7, GABRP, GAL3ST4, GAR1, GARIN1B, GARIN5A, GAS2L2, GASK1A, GATA5, GCK, GEM, GEN1, GFAP, GFOD2, GFPT2, GGN, GGT5, GHSR, GIMD1, GINS4, GIPR, GJB3, GJB4, GJC1, GLI1, GLYATL2, GMNC, GNA14, GNG4, GPATCH4, GPR152, GPR156, GPR157, GPR162, GPR176, GPR18, GPR183, GPR33, GPR35, GPSM3, GRIFIN, GSG1, GTPBP4, H2AC25, HACD2, HARS1, HDAC11, HDAC5, HEATR1, HERC5, HERC6, HERPUD1, HES4, HES6, HES7, HGF, HIVEP3, HOXB3, HOXB8, HOXC8, HOXD3, HPCA, HPCAL4, HPN, HPSE, HR, HSPA8, HSPB7, HYDIN, ICAM1, ICAM5, IFI44, IFI44L, IFI6, IFIH1, IFIT1, IFIT2, IFIT5, IFNE, IFNGR1, IFNLR1, IGFBP3, IGSF8, IGSF9, IL10RA, IL11, IL12A, IL13, IL17B, IL19, IL1A, IL20, IL33R, IL6, INAVA, INTS7, IP6K3, IPO4, IQCH, IQCK, IQSEC2, IRAK3, IRF5, ISG15, ISG20, ISLR2, ITFG2, ITGA9, ITPKA, JPH4, KANK2, KAT2A, KCNH2, KCNIP4, KCNN3, KCNQ1, KCNQ4, KDM6B, KIAA2012, KIF19, KIF21B, KLB, KLF16, KLF8, KLF9, KLHDC8A, KLHL41, KLHL6, KLK4, KLRG2, KMT5C, KREMEN1, KRT15, L3MBTL1, LAD1, LAX1, LBH, LCN15, LCN8, LCP2, LCTL, LEPR, LGALS3BP, LIMK1, LIN7B, LKAAEAR1, LMNB1, LMNTD2, LMO2, LMOD1, LNX1, LRATD1, LRP2, LRRC10B, LRRC18, LRRC2, LRRC34, LRRC4B, LRRC56, LRRC71, LRRC75A, LRRC75B, LRRC8E, LRRN3, LTBP1, LYAR, MAFF, MAP1LC3A, MAP2K6, MAP3K19, MAP3K8, MAP3K9, MAPK10, MAPK11, MASTL, MCIDAS, MCM10, MCM3, MCM4, MCM5, MEF2D, MEIS3, MELTF, MERTK, METRNL, METTL1, METTL27, MEX3A, MFAP2, MFAP3L, MFSD12, MGAT4D, MGP, MID1IP1, MIOX, MISP, MKX, MLIP, MMP13, MMP20, MMP28, MMP7, MMS22L, MNDA, MNT, MOCOS, MORN3, MPDU1, MPP2, MR1, MRGPRF, MRTO4, MSI1, MSX1, MT-ATP6, MT-ATP8, MT-CO1, MT-CO2, MT-CO3, MT-CYB, MT-ND1, MT-ND2, MT-ND3, MT-ND4, MT-ND4L, MT-ND5, MT-ND6, MT1A, MT3, MTBP, MTTP, MX1, MX2, MXI1, MYB, MYBBP1A, MYCBPAP, MYH3, MYO1F, MYO1H, MYOC, MYOZ1, MYPN, NAB2, NAGPA, NAGS, NANOS1, NAPRT, NASP, NAT10, NATD1, NAV3, NBEA, NBN, NCF4, NCLN, NDC1, NDRG2, NECTIN4, NEIL2, NEMP1, NEURL1B, NEURL3, NFATC1, NFATC4, NFE2, NFKBIA, NFKBIZ, NHERF4, NKX2-5, NLRC5, NME9, NOC4L, NOL10, NOL6, NOLC1, NOP14, NOP2, NOP58, NOTCH3, NOX1, NPAS1, NPBWR1, NR1H2, NR1I3, NR4A1, NRP2, NSUN7, NUCLEOLIN, NUDT22, NUMBL, NUP160, NVL, NWD2, NXF1, NXPH3, NYAP1, OAS2, OASL, OAZ2, OGN, OLR1, OPRD1, OPRL1, ORC1, ORC2, OTOG, OTUB2, PACSIN1, PADI1, PALD1, PALM, PALM2AKAP2, PARP12, PARP14, PARP9, PAX5, PCED1B, PCSK6, PCSK7, PDCD11, PDSS1, PER1, PEX5L, PFKFB3, PGBD2, PGCKA1, PGF, PGLYRP2, PHETA1, PHF11, PHLDA2, PI15, PIF1, PIGW, PIK3R5, PIM3, PIP4P2, PIP5KL1, PITPNM3, PIWIL2, PKDCC, PLAC8, PLAT, PLAU, PLCD1, PLCL1, PLET1, PLK2, PML, PNCK, PNPT1, POLA1, POLE, POLE2, POLR1A, POLR1G, POU1F1, POU2F3, PPARA, PPP1R14B, PPP1R1B, PPP1R35, PRICKLE2, PRKCQ, PRKN, PROKR2, PROX2, PRR15L, PRSS16, PRSS54, PRSS56, PRX, PSD, PSMB10, PSMF1, PTCD3, PTH, PTPN7, PTPRN, PUS1, PUS7, PWWP2B, RAB15, RAB20, RAB25, RAB3A, RAB43, RAB44, RAB7B, RALGPS1, RALGPS2, RAPGEF3, RAPGEF5, RAPGEFL1, RARG, RASAL1, RASGEF1A, RASGRP4, RASL11A, RBM12, RBM19, RBP4, RBPMS2, RCSD1, REC8, RFLNB, RGS14, RGSL1, RHBDL3, RHOBTB2, RHOV, RIGI, RIMS3, RMI1, RNF157, RNF213, RNF224, RNF39, RORC, ROS1, RPF2, RPGRIP1, RPL7L1, RPUSD2, RRAD, RRP12, RSAD2, RSL1D1, RXRA, S100A14, S100A8, S100A9, SACK1E, SACK1G, SAMD10, SAMD9, SARDH, SASS6, SAT2, SATB1, SAXO4, SBK2, SBSN, SBSPON, SC5D, SCN1B, SDCBP2, SEMA6B, SEMA6C, SETX, SFPQ, SGSM1, SGTB, SH2D3A, SH2D3C, SH2D6, SH3RF1, SHANK2, SHANK3, SHROOM1, SIGLEC1, SIT1, SLC12A2, SLC12A8, SLC16A1, SLC16A14, SLC17A2, SLC26A3, SLC2A4, SLC2A5, SLC30A1, SLC34A3, SLC39A4, SLC39A6, SLC43A3, SLC44A3, SLC45A3, SLC51A, SLC52A3, SLC5A3, SLC7A8, SLC8A2, SLC8A3, SLC9A4, SLC9C2, SLCO3A1, SLN, SMARCD3, SMIM3, SMIM5, SMPDL3B, SOX12, SP110, SPAAR, SPATA16, SPATA18, SPATA4, SPATA6, SPATA6L, SPDL1, SPDYA, SPIRE2, SPMIP6, SPNS2, SPOCK2, SPON1, SPRED3, SPTBN4, SRCIN1, SRGAP3, SRRT, SRSF2, SRSF3, SRSF6, SSPN, SSUH2, ST6GALNAC4, ST7, ST8SIA5, STAC2, STARD10, STARD5, STAT1, STAT2, STEAP4, STOX1, SUCNR1, SULT1B1, SUSD3, SWSAP1, SYNC, SYNCRIP, SYNGAP1, SYT2, TACSTD2, TAGLN3, TAMALIN, TAP1, TBC1D16, TBKBP1, TBX1, TCEANC, TCHHL1, TCP11L2, TDRD7, TEF, TEKT1, TEX22, TEX52, TFAP2C, TFEB, TFRC, TGFA, TGFBI, THOC1, THRA, TIGD4, TINAGL1, TIPE1, TIPIN, TLCD3B, TLE2, TLE3, TM4SF4, TMED4, TMED5, TMEM125, TMEM150B, TMEM182, TMEM190, TMEM207, TMEM232, TMEM240, TMEM269, TMEM278, TMEM35A, TMEM38A, TMEM71, TMEM92, TMIE, TMOD2, TMPRSS9, TMX2, TNC, TNFAIP3, TNFRSF9, TNFSF10, TNFSF14, TNFSF15, TNNC2, TNP2, TP53INP1, TP53INP2, TPPP, TPPP3, TRA2B, TRAF5, TREX1, TRHDE, TRIB3, TRIM21, TRIM25, TRIM26, TRIM47, TRIM5, TRIM63, TRMT6, TRNP1, TRPM1, TSGA10IP, TSR1, TTC27, TTC29, TUBE1, TUBGCP4, TXNDC16, UBALD2, UBASH3B, UBE2L6, UBE2QL1, UBE2U, UBTD1, UHRF1, UNC45B, UNG, URAD, USH1G, USHBP1, USP18, USP35, UTP20, UTP4, UXS1, VANGL2, VASP, VAX2, VCAM1, VEPH1, VNN2, VPS37D, VSIG8, VWA3B, WDHD1, WDR4, WDR54, WDR75, WNT3, WNT6, WNT8A, WNT9A, YPEL3, YPEL4, YPEL5, ZAP70, ZBP1, ZBTB4, ZBTB42, ZBTB46, ZBTB7B, ZC3H12A, ZC3H12D, ZC3H8, ZC3HAV1, ZCCHC24, ZNF354A, ZNF366, ZNF385A, ZNF385C, ZNF404, ZNF467, ZNFX1, ZSWIM2, ZSWIM4, ZWINT

Column: 13567_2025_1629_MOESM3_ESM.xlsx-Sheet2-name
Genes (1693): AATF, ABCB10, ABCB9, ABCC3, ABCC6, ABCC8, ABHD12B, ACAP1, ACBD4, ACE, ACER2, ACKR4, ACOT12, ACSL3, ACTG2, ACTN3, ADA, ADAM11, ADAM33, ADAM8, ADAMTS10, ADAMTS6, ADAMTSL1, ADAMTSL4, ADCY9, ADD3, ADGRA2, ADGRG1, ADGRL1, ADNP, ADORA1, ADORA2B, ADSS1, AEBP1, AGMAT, AGPAT2, AGPAT4, AIF1L, AIPL1, AK6, AKAP12, AKAP5, AKAP9, ALAS2, ALK, ALMS1, ALOX5, ANAPC10, ANAPC4, ANGEL1, ANGPT2, ANGPTL4, ANKRD12, ANKRD17, ANKRD2, ANKRD34A, ANKRD35, ANKRD37, ANLN, ANTXR1, AP3B2, AP3M1, APC, APLF, APLP1, APOF, APOLD1, AQP9, ARAP3, ARB2A, ARHGAP10, ARHGAP23, ARHGAP27, ARHGAP44, ARHGEF1, ARHGEF15, ARHGEF37, ARHGEF38, ARHGEF4, ARID2, ARID3C, ARID4A, ARMH1, ARRDC2, ARRDC3, ARSI, AS3MT, ASAH1, ASB15, ASCC3, ASIC1, ASIC2, ASPH, ATAD1, ATAD2, ATAD2B, ATAD5, ATF7IP, ATG12, ATOSB, ATP6V0A2, ATP8B3, ATR, ATRX, ATXN2, ATXN7L1, AXL, AZIN2, B2M, B3GALT1, B4GALNT1, B4GALNT4, BACH2, BAIAP2L2, BARD1, BAZ2B, BBOF1, BCAR3, BCAS2, BCLAF1, BDP1, BEND3, BLM, BMF, BMP15, BMP7, BMPR1A, BMS1, BOD1L1, BPIFB6, BRCA1, BRCA2, BRD10, BRIP1, BRIX1, C16orf46, C17orf78, C19orf38, C1QL4, C1orf185, C1orf198, C2orf76, C3, C5, C5AR2, C9orf78, C9orf85, CA11, CA5B, CA7, CACNA1G, CACNB1, CADPS2, CAMK2B, CAMKK1, CAMSAP3, CAMTA1, CAPG, CAPN13, CAPN5, CAPN6, CAPN7, CAPZA1, CARD6, CARS1, CASP8AP2, CAST, CATIP, CAVIN1, CBLL1, CCAR1, CCDC110, CCDC14, CCDC150, CCDC152, CCDC17, CCDC174, CCDC18, CCDC181, CCDC186, CCDC191, CCDC25, CCDC34, CCDC47, CCDC59, CCDC82, CCDC91, CCL17, CCL20, CCL22, CCM2L, CCN1, CCN2, CCN5, CCNB1IP1, CCND1, CCND3, CCNE2, CCNH, CCNK, CCPG1, CD207, CD300C, CD47, CD68, CD82, CD86, CDC23, CDC27, CDC42EP1, CDC42EP2, CDC5L, CDC6, CDC73, CDCA7, CDH10, CDH17, CDH22, CDH4, CDHR2, CDHR5, CDIN1, CDK18, CDKAL1, CDKL5, CDO1, CEBPB, CELSR2, CENPC, CENPE, CENPF, CENPH, CENPK, CENPS, CENPU, CENPW, CEP112, CEP128, CEP135, CEP152, CEP162, CEP290, CEP57L1, CERCAM, CES3, CFAP119, CFAP210, CFAP46, CFAP58, CFAP69, CFAP96, CFAP97, CHAC1, CHAD, CHD1, CHORDC1, CHRM4, CHST11, CHST3, CIDEA, CIMIP2B, CIP2A, CISH, CITED2, CITED4, CKAP2, CKAP4, CLCN2, CLDN6, CLINT1, CLSPN, CLSTN3, CMPK2, CNBP, CNIH3, CNKSR1, CNOT2, CNOT4, CNTLN, CNTNAP1, COBLL1, COL11A2, COL17A1, COL1A1, COL5A1, COL6A2, COL8A2, COPS2, CORO2A, CP, CPA1, CPA5, CPB2, CPSF3, CPZ, CREB3L1, CRELD2, CRYBG2, CSDC2, CSE1L, CSPP1, CSRNP1, CTCF, CTDSPL2, CTIF, CTR9, CTSS, CTSW, CTTNBP2, CTTNBP2NL, CUL4B, CUX2, CWC27, CWF19L2, CXCL10, CXCL11, CXCL14, CXCL2, CXCL8, CYCS, CYGB, CYP11A1, CYP24A1, CYP4V2, CYRIA, CYS1, CYSLTR2, DBP, DCDC2, DCLRE1A, DCLRE1C, DCUN1D1, DDIAS, DDIT3, DDIT4, DDN, DDX10, DDX18, DDX19B, DDX23, DDX39B, DDX46, DDX60, DEF6, DEFB116, DENND3, DEPDC1, DGKD, DGKQ, DGKZ, DHX57, DHX58, DHX9, DIPK1B, DIRAS3, DIS3, DKK3, DLG4, DLGAP5, DMC1, DMRTA2, DNA2, DNAAF4, DNAJA1, DNAJB2, DNAJC13, DNAJC15, DNAJC19, DNAJC2, DNAJC21, DNAJC25, DNAJC8, DNTTIP2, DOCK11, DOCK6, DPH6, DPM1, DPY30, DRAM2, DRAXIN, DRC2, DRC3, DRC8, DRD3, DROSHA, DRP2, DSG3, DTL, DTX1, DTX3L, DUOX1, DUSP4, DYDC1, DYNLL1, DYRK1A, DYSF, DZIP3, E2F8, EAPP, EBF4, ECM2, EDEM1, EDN1, EDNRA, EEF1A2, EEIG1, EFEMP2, EFHD1, EFNA1, EFNB1, EHBP1, EIF2A, EIF2AK2, EIF3A, EIF3J, EIF5B, ELAPOR1, ELOA, ELOVL3, EMC4, EML2, EML6, EMP1, EMSY, ENG, ENPP1, ENTPD3, ENTREP1, ENY2, EPC1, EPC2, EPHA2, EPHA3, EPHX1, EPS8L1, EPSTI1, ERAP1, ERAP2, ERAS, ERCC6L, ERFE, ERG28, ERGIC2, ERLEC1, ERN1, ERO1A, ESCO1, ESCO2, ESF1, ESM1, ETFRF1, ETNK2, ETV4, ETV5, EVA1C, EXO1, EXOSC8, EXOSC9, EXTL1, EZH2, F2, F5, FA2H, FADS3, FAHD1, FAIM, FAIM2, FAM111B, FAM131C, FAM13B, FAM151B, FAM167A, FAM185A, FAM20C, FAM216A, FAM219A, FAM234B, FAM3D, FAM76B, FAM81B, FAM89A, FANCF, FANCM, FAR2, FASTKD2, FBLIM1, FBXO11, FBXO36, FBXO39, FBXO41, FBXO5, FCF1, FCHO1, FCHO2, FCHSD1, FEM1C, FERRY3, FGB, FGFBP1, FGFBP3, FGFR3, FGFR4, FGFRL1, FGL2, FIGN, FIGNL2, FILIP1L, FIRRM, FKBP10, FKBP3, FKBP7, FKBP8, FLNC, FLRT3, FLT4, FMNL1, FMO1, FMO4, FMR1, FOSL2, FOXK1, FOXN2, FOXO4, FOXS1, FRA10AC1, FRK, FRMD7, FRS2, FSCN2, FUS, FUT2, FYB2, FYN, FYTTD1, FZD7, GABPA, GABPB1, GABRP, GALK2, GALNT1, GALNT15, GALNT16, GAR1, GAREM2, GARIN1B, GAS6, GAS7, GATA5, GC, GCA, GCC2, GDPD5, GEN1, GFAP, GFRA4, GGACT, GGT5, GHSR, GIMD1, GINM1, GIPR, GJB3, GJC1, GLIS2, GLYR1, GNG3, GNG4, GNG7, GNPTAB, GOLGA4, GOLGA7, GOLGB1, GOLIM4, GOLM2, GPATCH11, GPATCH2, GPC1, GPN3, GPR156, GPR157, GPR161, GPR162, GPR176, GPR179, GPR18, GPR19, GPR20, GPR3, GPR68, GPRC5A, GPRC5B, GRB10, GRB14, GRIK5, GRIP1, GRK3, GSG1, GSPT1, GSTA1, GUCY2D, GUF1, HACD2, HAPLN2, HAPLN3, HBS1L, HCN2, HDAC5, HDAC7, HELLS, HELZ, HEMGN, HEMK1, HEPACAM, HERC5, HERC6, HERPUD1, HES7, HIC2, HIP1R, HMGB2, HMGN5, HMMR, HNF4G, HNMT, HNRNPA2B1, HNRNPD, HNRNPDL, HNRNPH1, HNRNPH3, HNRNPM, HNRNPR, HNRNPU, HORMAD1, HOXA1, HOXA2, HOXB4, HOXB8, HOXB9, HOXD4, HPN, HPSE, HR, HS1BP3, HS3ST6, HSD17B12, HSF1, HSP90AA1, HSP90AB1, HSPA14, HSPA4, HSPA4L, HSPA5, HSPA9, HSPB7, HSPB8, HTATSF1, HTRA4, HVCN1, HYAL1, ID3, IFI44, IFI44L, IFI6, IFIH1, IFIT1, IFIT2, IFIT5, IFNGR1, IFT74, IFTAP, IGDCC4, IGFBP3, IGFBP4, IGFBP5, IGSF8, IK, IL10RA, IL11, IL19, IL1A, IL1R1, IL21R, IL4R, IL5, IL6, IL6ST, ILDR1, IMPA2, ING3, INPPL1, INTS12, INTS13, IP6K3, IPO11, IQGAP1, IQSEC1, IQSEC2, IRAK1BP1, IRAK3, ISCU, ISG15, ITGA3, ITGA5, ITGB4, ITSN1, IWS1, IZUMO2, JAK3, JMJD1C, KANK2, KASH5, KAT6B, KATNBL1, KCNAB3, KCNH2, KCNIP2, KCNIP3, KCNJ4, KCNN3, KCNQ1, KCNQ4, KCNRG, KCTD7, KDM6A, KIAA0586, KIAA1143, KIF11, KIF15, KIF17, KIF18A, KIF19, KIF20B, KIF21B, KIF23, KIF27, KIF3C, KIN, KLF5, KLF9, KLHL17, KLHL29, KLHL36, KLHL4, KLHL41, KLHL6, KMT5B, KNDC1, KNSTRN, KPNA3, KRABD3, KREMEN2, KRR1, KRTCAP2, KTN1, KYAT1, L1CAM, LAMB3, LAMTOR3, LAPTM4A, LARP4, LARP6, LARP7, LAT2, LATS1, LAX1, LBH, LCN8, LEO1, LGALS3BP, LGALS8, LGI4, LIF, LIMK1, LMNB1, LOXL2, LOXL3, LOXL4, LPCAT4, LPIN1, LPIN3, LRATD1, LRIF1, LRP1, LRP2, LRP4, LRPPRC, LRRC14B, LRRC2, LRRC32, LRRC49, LRRC4B, LRRC71, LRRC75A, LRRC75B, LRRC8E, LRRCC1, LRRIQ1, LRRN3, LSM6, LTB, LTBP4, LXN, LYAR, LYPD3, LYPD5, LZTFL1, MACROD1, MADD, MAFF, MAK16, MAML2, MANEA, MAP3K14, MAP3K8, MAP3K9, MAPK11, MAPK12, MAPK8, MAPKAPK3, MAPKBP1, MARK4, MAST3, MASTL, MATN2, MBD2, MBNL3, MBOAT1, MCCC2, MCF2L, MCM10, MDGA1, MED14, MED23, MEF2D, MELTF, METAP2, METRNL, METTL4, MEX3A, MFAP1, MFAP2, MFHAS1, MFRP, MFSD2A, MGAM2, MGLL, MGP, MICAL1, MID1IP1, MIER2, MIPOL1, MIS18BP1, MISP, MKKS, MKNK2, MLKL, MLLT10, MLLT3, MMGT1, MMP13, MMP15, MMP20, MMP28, MMP7, MMS22L, MN1, MND1, MNDA, MNS1, MOB4, MORC3, MORN3, MPHOSPH10, MPHOSPH6, MPHOSPH8, MRC2, MRGPRF, MRPL13, MRPS22, MRPS28, MRPS31, MRPS9, MSANTD4, MSH3, MSI1, MSX1, MT-ATP6, MT-ATP8, MT-CO1, MT-CO2, MT-CO3, MT-CYB, MT-ND1, MT-ND2, MT-ND3, MT-ND4, MT-ND4L, MT-ND5, MT-ND6, MT1A, MTBP, MTCL1, MTCL2, MTERF1, MTIF2, MTMR9, MTTP, MTURN, MVP, MX1, MX2, MXRA8, MYB, MYBL1, MYCBPAP, MYNN, MYO5C, MYO7A, MYOZ1, MYPN, MYRF, N4BP1, N4BP3, NAB2, NACC2, NAE1, NAF1, NANS, NARS1, NASP, NATD1, NBN, NCAPG, NCOA6, NDC1, NDC80, NDRG2, NDUFA6, NDUFC1, NECTIN4, NEIL2, NEIL3, NEK4, NEK6, NEMF, NEXMIF, NFAT5, NFATC4, NFE2, NFKBIA, NFKBIZ, NHSL3, NIN, NKG7, NKTR, NLRX1, NME9, NMI, NMUR1, NOD1, NOL7, NOL8, NOLC1, NOP14, NOP58, NOTCH1, NOTCH3, NPAT, NPM1, NPR2, NR2F2, NR4A1, NRCAM, NSMCE2, NSRP1, NSUN7, NTS, NUB1, NUCLEOLIN, NUFIP1, NUMBL, NUP37, NXF1, NXN, NXPH1, NXPH3, NXT2, NYAP1, NYNRIN, OAS2, OASL, OBI1, OCIAD1, ODAD1, ODAD4, ODF2L, ODR4, OLA1, OLR1, OPA1, OPRL1, ORC3, OSBPL3, OSBPL5, OSBPL9, OTUB2, P2RX1, P2RY11, P2RY2, P2RY6, P4HA1, PABPC1, PACSIN1, PAF1, PALD1, PALM, PALM2AKAP2, PAQR7, PARP12, PARP14, PARP2, PARP9, PARPBP, PAX6, PAX9, PBDC1, PCDH1, PCDHGB6, PCED1B, PCLAF, PCM1, PCNA, PDCD10, PDCD6IP, PDE6A, PDE6D, PDE6H, PDGFB, PDGFRB, PDS5A, PDSS1, PDZD11, PDZK1, PEG10, PER1, PER2, PFDN4, PFKFB3, PGC, PGCKA1, PGF, PHACTR4, PHC2, PHETA1, PHETA2, PHF11, PHF12, PHF14, PHF21A, PHIP, PHLDB3, PHYHIPL, PI15, PIANP, PIAS1, PIBF1, PIGP, PIGU, PIK3R1, PIM1, PIM3, PIN4, PIP4K2B, PIP5KL1, PITPNA, PKP4, PLA2G3, PLA2G4B, PLA2G6, PLAA, PLAC8, PLAU, PLCD1, PLCD3, PLEKHG5, PLEKHG6, PLK2, PLPPR2, PLPPR4, PLXNA3, PMAIP1, PMEPA1, PML, PNISR, PNN, PNPLA3, PNPLA6, PNPLA8, PNPT1, POC1B, POLA1, POLD3, POLE2, POLE3, POLQ, POLR1G, POLR2K, POLR3G, PORCN, PPARA, PPARD, PPARGC1B, PPIG, PPIL3, PPIL4, PPM1D, PPM1E, PPM1J, PPM1N, PPP4R3B, PPWD1, PRICKLE3, PRIM1, PRKD2, PRKN, PROC, PROCR, PROSER1, PROX2, PRPF40A, PRR15L, PRRC2B, PRRC2C, PRSS23, PRX, PSD2, PSD3, PSIP1, PSMB10, PSMC1, PSMD5, PSME3, PSMF1, PSTPIP1, PTBP2, PTGIR, PTP4A2, PTP4A3, PTPN12, PTPN4, PTPN7, PTPRF, PTPRN, PUS3, PUS7, PWWP2B, PXDN, PXK, PYGO1, PYY, QSER1, R3HCC1L, RAB15, RAB37, RAB3IL1, RAB44, RADX, RAMAC, RANBP3L, RANBP9, RAP1GAP, RAP1GAP2, RAPGEF3, RAPGEF5, RAPGEFL1, RARG, RARS2, RASA1, RASAL1, RASGEF1A, RASGRF1, RASL12, RASSF8, RASSF9, RBAK, RBBP6, RBL1, RBM41, RBM6, RBM8A, RBMX, RBP4, RCN2, RD3, RDH14, REC8, REEP2, REEP3, REL, RESF1, REV3L, REXO2, RFX7, RGS14, RGS4, RGSL1, RHBDF2, RHOBTB2, RIDA, RIF1, RIGI, RIMS3, RIPK4, RMI1, RND2, RNF122, RNF141, RNF2, RNF20, RNF214, RNF39, RNMT, RNPC3, ROBO4, ROCK1, RORC, ROS1, RPF1, RPF2, RPGRIP1, RPGRIP1L, RPL10A, RPL7L1, RPP21, RPS27L, RRAD, RRAGA, RRAS, RRS1, RSAD2, RSBN1L, RSRC1, RSRC2, RTN2, RUFY1, S100A11, S100A12, S100A14, SACK1G, SAFB, SAFB2, SAMD10, SAMD11, SAMD15, SAMD9, SAP130, SARDH, SARNP, SASS6, SAXO4, SBDS, SBSPON, SC5D, SCAF11, SCARA3, SCLT1, SCML4, SCN1B, SCNN1A, SDC1, SDCCAG8, SDE2, SDF2L1, SDHB, SDK2, SEC11C, SEC62, SEC63, SELENBP1, SELENOM, SELENOP, SEMA3B, SEMA3D, SEMA3F, SEMA4A, SEMA6B, SEMA6C, SEMA7A, SENP1, SERINC2, SERPINH1, SETD9, SETX, SEZ6L, SF3A1, SFPQ, SGCA, SGO1, SGO2, SGSM1, SGSM2, SH2D3A, SH2D6, SH3BP4, SH3PXD2A, SH3RF1, SHANK2, SHH, SHISAL1, SHTN1, SIGLEC1, SIN3A, SIRT1, SIRT2, SKA2, SKP2, SLAIN2, SLC12A8, SLC13A1, SLC16A2, SLC16A6, SLC17A1, SLC17A3, SLC18A2, SLC1A4, SLC1A5, SLC1A7, SLC20A1, SLC22A23, SLC24A5, SLC27A1, SLC2A4, SLC30A1, SLC30A6, SLC31A1, SLC35D4, SLC36A4, SLC38A3, SLC38A6, SLC39A13, SLC39A4, SLC39A6, SLC44A3, SLC45A3, SLC51A, SLC5A3, SLC60A1, SLC66A1, SLC66A2, SLC67A1, SLC6A4, SLC6A9, SLC8A2, SLC9A5, SLCO2A1, SLITRK3, SLTM, SLU7, SMAD7, SMARCA1, SMARCA2, SMARCA5, SMARCAD1, SMARCC1, SMARCE1, SMC1A, SMC1B, SMC2, SMC3, SMC4, SMC6, SMCHD1, SMIM3, SMOX, SMTN, SMTNL2, SNCG, SNRPD3, SNW1, SNX32, SOCS7, SORCS2, SP110, SP4, SP6, SPAAR, SPACA9, SPAG4, SPART, SPAST, SPATA16, SPATA20, SPATA2L, SPC25, SPCS1, SPDL1, SPDYA, SPI1, SPNS2, SPOCK2, SPPL2A, SPRED3, SPSB1, SPTBN2, SPTY2D1, SRBD1, SRCIN1, SRFBP1, SRP19, SRPK2, SRPX2, SRRM1, SRRT, SRSF11, SRSF2, SRSF3, SRSF6, SRXN1, SS18, SSB, SSR3, SSUH2, ST3GAL1, ST6GALNAC4, ST8SIA5, STAC2, STAG1, STARD13, STARD4, STARD5, STAT1, STAT2, STEAP4, STIL, STOX1, STX1B, STX2, STXBP3, STXBP4, SUCLA2, SUCO, SUFU, SULT2B1, SUPT20H, SUPT7L, SUSD3, SUSD5, SUZ12, SYF2, SYN2, SYNCRIP, SYNGAP1, SYNGR3, SYNPO, SYT1, SYT16, SYT2, TAB2, TAF15, TAF1A, TAF9, TAF9B, TAFA2, TAGLN3, TAOK3, TAX1BP1, TBC1D15, TBC1D2, TBC1D31, TBKBP1, TCEANC, TCERG1, TCF7L2, TCHP, TDO2, TDRD3, TDRD7, TECPR2, TERB1, TERF1, TET1, TET2, TEX9, TFAP2C, TFPI, TFRC, TGFB1, TGM2, THAP1, THAP5, THOC1, THOC2, THSD1, THTPA, THUMPD1, TIGIT, TINAGL1, TIPIN, TLE3, TLE5, TLR1, TLR3, TLR6, TMC6, TMCC2, TMCO1, TMED5, TMEM106A, TMEM106B, TMEM116, TMEM123, TMEM131, TMEM134, TMEM150B, TMEM171, TMEM182, TMEM207, TMEM209, TMEM236, TMEM254, TMEM35A, TMEM38A, TMEM52, TMEM59L, TMEM67, TMEM92, TMEM94, TMIE, TMOD2, TMPO, TMTC3, TMX2, TNFSF10, TNFSF14, TNFSF15, TNIP3, TOMM34, TOP2A, TOPORS, TOR1AIP1, TP53INP2, TP63, TPCN2, TPM1, TPMT, TPR, TRA2B, TRAF5, TRAPPC4, TRDMT1, TREM1, TRHDE, TRIB3, TRIM24, TRIM46, TRIM5, TRIM63, TRIP11, TRMT10A, TRMT6, TRNP1, TRPM4, TSPAN15, TSPAN18, TSPAN6, TSPYL2, TSR1, TTC27, TTC38, TTC39A, TTC7A, TTC9, TTK, TUBB2B, TUBG2, TUBGCP4, TXLNG, TXNDC16, TXNDC9, TYRO3, U2SURP, UBALD2, UBAP2, UBAP2L, UBASH3B, UBE2B, UBE2C, UBE2L6, UBE2V2, UCHL3, UCN3, UNC5CL, UPF3A, UPF3B, URI1, USH1G, USHBP1, USP1, USP15, USP16, USP18, USP8, UTP11, UTP3, VANGL2, VASP, VAT1, VAV2, VAX2, VCAM1, VCPIP1, VEZF1, VGF, VILL, VMP1, VNN2, VRK1, VWA1, VWA2, VWA7, WAC, WDR75, WDR76, WDTC1, WFIKKN2, WFS1, WNT10B, WNT3, WNT6, WNT7A, WNT7B, WNT8A, WNT9A, XRN2, XTBD1, YEATS4, YLPM1, YPEL4, YTHDC1, ZAN, ZAP70, ZBBX, ZBED2, ZBP1, ZBTB4, ZBTB7B, ZBTB8A, ZC3H12B, ZC3H12D, ZC3H13, ZC3H14, ZC3H8, ZC3HAV1, ZCCHC24, ZCCHC4, ZDBF2, ZEB2, ZFP2, ZFR, ZGRF1, ZMYM4, ZNF112, ZNF165, ZNF184, ZNF197, ZNF234, ZNF25, ZNF260, ZNF280C, ZNF292, ZNF326, ZNF354A, ZNF365, ZNF385C, ZNF398, ZNF473, ZNF501, ZNF558, ZNF570, ZNF638, ZNF644, ZNF684, ZNF692, ZNF697, ZNF713, ZNF76, ZNF800, ZNFX1, ZNHIT6, ZSCAN23, ZSCAN31, ZSWIM4, ZWINT
